Paper: PMC12826970
Source: Rummagene, which extracts columns of genes from supplementary tables. Genes are given as human symbols even where the study used another organism, and not in the table's order.

Column: mmc3.xlsx-HCs_VS_IRs-Table_S2_The_information_of_DEGs_in_MAIT_cells
Genes (176): ACP2 ACSL4 ACTR3B ACTR3C ADGRG1 ANTXR2 AP3M2 APTX AREG ATP2C1 ATPAF1 BCKDK BCL6 BTAF1 C1orf21 C4orf46 C5orf34 C6orf47 CARD11 CBY1 CCL28 CCR1 CD4 CDR2 CPOX CPPED1 CPT2 CRTAM CSTF2 CX3CR1 DBF4B DHRS1 DHX33 DNAI7 DNAJC5 DSE DUSP7 EFHD1 ELK1 ELOVL6 EPG5 EPHA4 EXOC1 FBXL22 FBXL4 FCGR3A FERRY3 FGFBP2 FGR FHL3 FIZ1 FN3K FOSL2 FURIN GET1 GFM2 GGCX GLI4 GLMN GM2A GNPTAB GPR137B GPX7 GTF3C2 GTF3C5 GZMB H2BC3 H3C1 H3C13 HABP4 HDIP1 HGH1 IDI1 IFI44L IL26 INTS3 ITGB3BP KBTBD2 KBTBD7 KIAA1143 KLHL12 KLRK1 KRABD4 LDAH LDLRAD4 LEMD2 MAD2L1BP MAFK MAP2K5 MAP3K7CL MCOLN1 MCOLN2 MLH3 MMP23B MOB3C MPP1 MSANTD4 MSC MTFMT MZB1 NBPF11 NCAM1 NLRP3 NOL6 NPIPB5 OPA1 ORAI3 OSM PAM PATJ PCBD2 PDF PFKFB3 PGAP6 PIDD1 PILRA PKNOX1 PLEKHA1 PMF1-BGLAP PPP2R5A PPP3CB PRH1 PROCA1 PRRC2A PRSS35 PTGER4 QPCTL RAB22A RAB33B RAB6B RARA RGS1 RNF26 RPRD1B SERPINB8 SESN2 SHLD3 SLC16A1 SLC22A5 SLC23A2 SLC25A4 SLC35E1 SLC46A3 SLC4A7 SMAGP SMG8 SNTB1 SRGAP2B SYCE1L TBC1D2B TENT5C TIGIT TMEM91 TOMM70 TRIM61 TRIT1 TTLL11 TWSG1 UBP1 UNC119B UNKL USP12 USP36 USP6NL WDR11 WDR59 XCL2 YEATS2 ZBTB21 ZFP28 ZNF28 ZNF296 ZNF571 ZNF75A ZNF879 ZSCAN9

Column: mmc3.xlsx-HCs_VS_INRs-Gene
Genes (217): ABCA2 ABCC4 ABHD11 ACOX3 ADAM8 ADAT1 AKTIP ALG14 AMPD2 ANKRD26 APBB1 ARID2 ASB1 ASCL2 ASPSCR1 ATP6V0A1 ATP6V1D BTAF1 C10orf143 C2orf69 C3AR1 C4orf46 CA5B CASS4 CCDC14 CCDC93 CCR7 CHID1 CIZ1 CLYBL CNNM4 COG5 COPG2 CORO1C CREBZF CROCC DCAF15 DDX55 DENND4A DHX16 DHX33 DIS3L DIS3L2 DNAL1 DPH6 DSE DUSP5 EDRF1 EIF4EBP1 ELP6 ENTPD6 EPG5 F2R FAM221A FAM76A FARSB FBXO48 FH FLYWCH2 FXR2 GABPB1 GALK2 GALNT1 GAS7 GET1 GFM2 GNPTAB HAUS8 HDAC7 HEMK2 HIGD1A IL15RA IL21R IL4R INO80C INTS3 IPO5 ITPR2 KANTR KATNB1 KCTD18 LACTB2 LCMT2 LEMD2 LIN54 LPCAT4 LRFN3 LTO1 MANBA MAP2K4 MAP2K5 MAP4K2 MAP7D3 MED22 METAP1D METTL24 METTL6 MICAL1 MIGA2 MIOS MRPL24 MRPS17 MRTFA MSANTD3 MSL2 MTFR1 MTSS1 MTX1 MTX2 MVB12A MVD MYO18A NADK NANS NEK9 NELFCD NEU3 NINJ2 NKRF NOTCH2NLA NPRL3 NR1D1 NSUN4 NUBPL OTUD7B PARP10 PARP11 PBX3 PDE6D PFKFB3 PGD PLEKHM1 PMAIP1 POLR1C POLR1E PPM1D PPME1 PPP2R5A PRRC2A PTMS PTPN13 PTTG1 PUS1 PUSL1 RAB11FIP3 RAD18 RARA RMDN3 RPTOR RRAS2 RTL8C RUBCN RWDD4 SAAL1 SESN2 SETDB2 SIRT6 SLC29A3 SLC8B1 SMIM3 SNAPC4 SPATS2L SPINT2 ST6GALNAC4 STK25 SUSD3 TACO1 TASP1 TBC1D10A TCEAL3 TCP11L1 TCP11L2 TESC TFDP2 TFG THUMPD2 TIGD2 TM9SF2 TMEM115 TMEM229B TMEM50B TOGARAM1 TOMM70 TPRG1L TXLNA UBE2D1 UNKL UQCC5 USP12 USP36 USP37 USP53 USPL1 VAMP4 VEZT VPS13B WASHC4 XAB2 YJU2 YTHDF3 ZBED6 ZNF107 ZNF160 ZNF189 ZNF302 ZNF304 ZNF41 ZNF420 ZNF445 ZNF460 ZNF468 ZNF600 ZNF614 ZNF649 ZNF691 ZNF75A ZNF778

Column: mmc3.xlsx-IRs_VS_INRs-Gene
Genes (279): AASDH ABHD14A ABHD6 ACOX3 ACP2 ACSL1 ADAT1 ADCK1 ALAS1 AP1G1 APBB1 APBB3 APP ARFGEF2 ARHGAP27 ARID2 ASPSCR1 ASTN2 ATF3 ATXN7L2 BACC1 BHLHE40 C10orf143 C3AR1 CBFB CBY1 CCDC93 CD248 CD69 CDK20 CDPF1 CFAP54 CFAP96 CHAMP1 CIPC CLMB COG5 CSRNP1 CSRNP2 CXCR4 DBF4B DCAF15 DDIT3 DDX11 DDX55 DHRS3 DHX16 DHX58 DIABLO DNAI7 DNAJA3 DONSON DRC8 DUSP1 EDEM3 EFHD1 ELAPOR2 ELP4 ENO3 ESPN EXOC1 FAAH2 FAM50B FARSB FASLG FCGR3A FN3K FOCAD FOS FUZ G2E3 GABPB1 GAMT GATB GEMIN4 GLE1 GM2A GOLGA8B GPATCH3 GPN2 GPR18 GPR68 GSAP H1-0 H1-5 H2AC12 H2AC21 H2AC8 H2BC3 H3C1 H3C4 H4C1 H4C4 HAUS8 HDIP1 HEMK2 HIGD1A HOMEZ HSPBAP1 IFRD1 IL18BP IL23A IL4R IL6R ING3 INTS8 IPO5 IRF2BP2 KCTD18 KDM6A KIF3A KIFBP KLF11 KLF6 KLHL20 KPNA2 LMBR1 LMNA LYPLAL1 MACIR MAST1 MED22 METAP1D MFGE8 MICAL1 MICU3 MID2 MIDEAS MIDN MIF4GD MIOS MLH3 MLYCD MOB3C MPPED2 MRPS17 MRRF MSANTD4 MTSS1 MTX1 MVK MYADM MYG1 NANS NBPF15 NBPF3 NCOA5 NEK9 NFKBIA NHEJ1 NKIRAS2 NKRF NOMO2 NOTCH2NLA NPIPB4 NSUN4 NUAK2 NUBPL OSBPL3 OTUD7B OXSM PARP11 PCYOX1 PDCD2L PDXP PGAP3 PIGU PIM3 PLEKHA1 PLEKHG5 PMAIP1 PMF1-BGLAP POC1B-GALNT4 POLR1G PPIL1 PPM1D PPME1 PRKCI PRSS35 PTER PTGER4 PTMS R3HCC1 RAD54B RBM45 RGCC RGS1 RGS3 RMDN3 RNLS RPS26 RRAS RTP4 RUSF1 SCYL3 SLC17A5 SLC22A5 SLC25A40 SLC25A44 SLC35B3 SLC39A14 SLC61A1 SLC9A3 SLK SMAD7 SPATS2L SPINT2 SPMIP8 STARD5 SUSD3 TASP1 TBC1D22B TCF19 TCP11L2 TENT5C TESC TEX10 TFAP4 THOC5 THSD8 THUMPD2 TIGD1 TIGD2 TIGIT TMC4 TMEM115 TMEM229B TMEM238 TMEM41A TMEM50B TNFRSF18 TNKS TRAPPC14 TRAPPC8 TRIM3 TRIM61 TRIM68 TRUB2 TSEN15 TSLIG3A TTC8 TYW5 UBE2S UBR5 USP53 VAC14 VAMP4 VEZT VPS13B VPS45 VRK1 VTI1A WASHC4 WBP4 WDR91 XAB2 YBEY YPEL5 YTHDF3 ZBED1 ZBED5 ZBTB45 ZFP36 ZFYVE9 ZNF160 ZNF28 ZNF287 ZNF296 ZNF41 ZNF420 ZNF485 ZNF600 ZNF627 ZNF691 ZNF700 ZNF738 ZNF77 ZNF845 ZNF862
